Paper: PMC8822387
Source: Rummagene, which extracts columns of genes from supplementary tables. Genes are given as human symbols even where the study used another organism, and not in the table's order.

Column: CJP2-8-155-s001.xlsx-Table_S2-Unnamed_10
Caption: 90% or more of the tumor in 10 of 17 PTC‐TCV (supplementary material, Table **S2**)  Table S2. Mitochondrial alterations in tall cell papillary carcinoma and papillary thyroid carcinoma control cases  Click here for additional data file
Genes (10): MT-ND5 MT-CYB MT-ND3 MT-ND2 MT-CO1 MT-CO3 MT-ND6 MT-CO2 MT-ND4 MT-ND1
